Gene lists read by software from the paper's tables and supplementary files (Rummagene). Names were converted to human gene symbols, whatever the organism studied; row order is not kept.

Genes (8): NFKBIA, IL13, ICAM1, NLRP3, IL18, IL6, CASP1, PYCARD
Column: 41598_2024_74995_MOESM3_ESM.docx-0-Variable; 41598_2024_74995_MOESM3_ESM.docx-8-Variable

Genes (7): IL13, CASP1, IL18, NFKBIA, IL6, PYCARD, ICAM1
Column: 41598_2024_74995_MOESM3_ESM.docx-2-Variable

Genes (6): IL6, CASP1, ICAM1, IL13, IL18, PYCARD
Column: 41598_2024_74995_MOESM3_ESM.docx-10-Variable

Genes (11): NLRP3, TNF, CASP1, ICAM1, PYCARD, EEF1A1, NFKBIA, IL18, CXCL8, IL1B, IL6
Column: 41598_2024_74995_MOESM4_ESM.docx-0-Gene

Paper: PMC11470008
